Paper: PMC12020555
Source: Rummagene, which extracts columns of genes from supplementary tables. Genes are given as human symbols even where the study used another organism, and not in the table's order.

Column: 10-1055-s-0044-1790215.nxml-Table_1-Identification; 10-1055-s-0044-1790215.nxml-Table_2-Identification; 10-1055-s-0044-1790215.nxml-Tabela_1-Identificação; 10-1055-s-0044-1790215.nxml-Tabela_2-Identificação
Genes (8): C7 C6 C2 C12orf57 C4A C3 C9 C5
